Paper: PMC11134200
Gene lists read by software from the paper's tables and supplementary files (Rummagene). Names were converted to human gene symbols, whatever the organism studied; row order is not kept.

Column: ERR-0019-2024.nxml-TABLE_1-Gene
Genes (6): AGER DSP FAM13A HHIP RARB TGFB2
